Paper: PMC4311427 (part 1 of 2)
Gene lists read by software from the paper's tables and supplementary files (Rummagene). Names were converted to human gene symbols, whatever the organism studied; row order is not kept.

Column: 12864_2014_1200_MOESM1_ESM.xlsx-CE_annotation-KO_Name
Genes (1408): A4GALT, AAAS, AASDH, AASS, ABAT, ABCA3, ABCB10, ABCB4, ABCB6, ABCB7, ABCB8, ABCC1, ABCC2, ABCC4, ABCE1, ABCF1, ABCF2, ABCF3, ABCG1, ABCG2, ABCG4, ABHD11, ABHD12, ABHD2, ABHD4, ABL1, ABLIM1, ABTB2, ACAA2, ACACA, ACADSB, ACADVL, ACHE, ACLY, ACP1, ACTL6B, ACY1, ADAM10, ADAM33, ADCY2, ADCY3, ADCY5, ADCY6, ADCY8, ADCY9, ADHFE1, AFF2, AGFG1, AGL, AGXT, AGXT2, AIMP2, AKAP1, AKAP10, AKAP13, AKR1E2, AKT1, ALDH7A1, ALG1, ALG10, ALG11, ALG12, ALG13, ALG14, ALG2, ALG3, ALG5, ALG6, ALG8, ALG9, ALK, ALKBH1, ALKBH4, ALKBH6, ALKBH7, ALKBH8, ALS2, AMPH, ANAPC11, ANAPC5, ANPEP, ANXA5, AP1B1, AP1G1, AP2M1, AP2S1, AP3D1, APC, APC2, APEX1, APEX2, APTX, AQR, ARF4, ARF6, ARFGAP1, ARFRP1, ARID2, ARIH1, ARIH2, ARL1, ARL3, ARL5A, ARL8B, ARNT, ARPC2, ARPC4, ARPC5, ARRB1, ARRB2, ARSB, ARX, ASAH2, ASB17, ASH1L, ASPG, ASTL, ATF6, ATG12, ATG3, ATG5, ATG7, ATOH8, ATP13A1, ATP1B1, ATP2A1, ATP2A2, ATP6AP1, ATR, ATRX, ATXN7L3, AUH, AURKA, AXIN1, B3GALT1, B3GALT6, B3GAT3, B3GLCT, B4GALT1, B4GALT7, BAG4, BAIAP3, BBS4, BCAS2, BCR, BET1, BIRC5, BMP7, BMPR2, BMS1, BNIP1, BNIP3, BRAP, BRD2, BRD8, BRPF1, BTBD7, BTBD9, BTD, BUB1, BUB3, C1GALT1, C1QBP, CAD, CALCR, CALR, CAMK1, CAMK2B, CAMKK2, CANT1, CANX, CAPN15, CASK, CASP7, CBL, CBLL1, CCDC12, CCNA2, CCNB1, CCNE1, CCNH, CCNT1, CCS, CCT2, CCT4, CCT5, CCT6A, CCT7, CCT8, CD59, CDC20, CDC37, CDC45, CDC6, CDC7, CDC73, CDH1, CDIPT, CDK10, CDK13, CDK2, CDK20, CDK4, CDK5, CDK5R1, CDK7, CDK9, CDKAL1, CDKN2A, CDO1, CDT1, CELSR1, CENPE, CEP104, CEP164, CES1, CETN1, CFL1, CHAF1A, CHAF1B, CHD1, CHD7, CHEK1, CHEK2, CHERP, CHMP2A, CHRD, CHRM3, CHRNA7, CHSY1, CIT, CKS1B, CLASRP, CLCN2, CLCN3, CLCN7, CLK1, CLNS1A, CLTC, CNBP, CNDP2, CNGA3, CNOT10, COASY, COPA, COQ2, COQ3, COQ5, COQ6, COQ7, CORIN, COX10, COX11, COX15, COX5B, COX6A1, COX6B1, COX6C, COX7A1, COX7C, COX8A, COXFA4, CPA1, CPA2, CPA4, CPD, CPM, CPT2, CPVL, CRBN, CREB3, CRHR1, CRHR2, CROCC, CROT, CRYAB, CRYL1, CSAD, CSK, CSNK1E, CSTF1, CTNNB1, CTNNBL1, CTNS, CTR9, CTRB1, CTSB, CTSD, CTSF, CTSK, CTSL, CUBN, CUL2, CUL3, CUL5, CWC15, CWC27, CYB561, CYCS, CYP8B1, DAG1, DAXX, DBH, DCAF10, DCAF11, DCAF12, DCAF13, DCAF15, DCAF8, DCLK1, DCP1B, DCP2, DCTN1, DCTN2, DCTN3, DCTN5, DCTN6, DDA1, DDB1, DDC, DDI1, DDO, DDX1, DDX17, DEGS1, DERL1, DET1, DGAT1, DHDH, DHODH, DHRS4, DHX16, DHX35, DHX9, DIAPH1, DLG1, DNA2, DNAI1, DNAJA1, DNAJA2, DNAJA3, DNAJB11, DNAJB12, DNAJB4, DNAJB5, DNAJC11, DNAJC13, DNAJC14, DNAJC16, DNAJC17, DNAJC19, DNAJC2, DNAJC3, DNAJC5, DNAJC7, DNAJC8, DNAJC9, DNASE2, DNM1, DNMBP, DPAGT1, DPM1, DPM3, DPP4, DPP9, DPY30, DSCAML1, DUS1L, DUS2, DUS3L, DUS4L, DVL1, ECH1, ECHS1, ECI1, ECI2, ECPAS, EDC3, EDC4, EDEM2, EDEM3, EDF1, EED, EEF1A1, EEF1B2, EEF1D, EEF1G, EEF2, EFTUD2, EGR3, EHD3, EI24, EIF1AD, EIF2A, EIF2AK3, EIF2AK4, EIF2B1, EIF2B2, EIF2B3, EIF2B4, EIF2B5, EIF2D, EIF2S1, EIF2S2, EIF2S3, EIF3A, EIF3B, EIF3C, EIF3D, EIF3F, EIF3G, EIF3H, EIF3I, EIF3K, EIF3L, EIF3M, EIF4B, EIF4E, EIF4G1, EIF5, EIF5A, EIF5B, EIF6, ELANE, ELL, ELOB, ELOC, ELOVL1, ELOVL7, ELP2, ELP4, ENDOG, ENPEP, EP400, EPRS1, ERN1, ERO1A, ERP29, ESS2, EXO1, EXT1, EXT2, EXTL3, EYA1, F11, FABP7, FAHD1, FANCD2, FANCI, FANCM, FASN, FBXL15, FBXL16, FBXL4, FBXL6, FBXL7, FBXO11, FBXO28, FBXO33, FBXO39, FBXO42, FBXO45, FBXO9, FBXW5, FEM1B, FGFR2, FGFR3, FHL2, FKBP14, FKBP1A, FKBP6, FKBP8, FLAD1, FLI1, FLNA, FMN2, FNTA, FNTB, FOXO1, FRA10AC1, FRG1, FRS2, FTH1, FUBP1, FUCA1, FUT8, GABPA, GABPB1, GADD45A, GAK, GANAB, GART, GCLC, GCLM, GFI1, GGCT, GGCX, GGH, GGPS1, GINS3, GIT1, GLA, GLI1, GLIS2, GLRA3, GLYCTK, GMNN, GNA12, GNAQ, GNAS, GNB1, GNB5, GNG13, GNMT, GNPAT, GNRHR, GNS, GOT1, GOT2, GPAA1, GPATCH1, GPC6, GPD1, GPHN, GPKOW, GPLD1, GPS2, GPSM2, GRB2, GRHPR, GRIA2, GRIK2, GRIN1, GRIN2B, GSK3B, GSN, GTF3C1, GTPBP4, GYS1, H2BC21, HACL1, HADHA, HADHB, HASPIN, HAUS6, HBS1L, HCN2, HDAC3, HDAC8, HECTD1, HECW2, HERC2, HERC4, HGSNAT, HHEX, HIBCH, HIF1A, HIP1, HLCS, HLF, HM13, HMGB1, HMGXB4, HNRNPA2B1, HNRNPK, HOMER1, HOOK3, HOXA7, HS2ST1, HS3ST5, HS6ST1, HSD17B10, HSD17B4, HSD17B8, HSPB1, HTATSF1, HTR7, HTT, HUS1, HYOU1, ID1, IFT20, IGF2R, ILF2, ILK, IMP3, IMP4, ING3, ING5, INO80D, INPP1, INPP4A, INSR, INTS1, INTS10, INTS12, INTS2, INTS3, INTS4, INTS5, INTS7, INTS8, INTS9, IPPK, IRS1, ISY1, ITGB1, ITPA, ITPR1, JAK2, JMJD6, JUN, KCNA1, KCNB2, KCNJ12, KCNJ14, KCNK1, KCNMA1, KCNT1, KHK, KIFC1, KIN, KLC1, KLF5, KLHL10, KLHL17, KLHL18, KLK13, KLKB1, KMT2A, KMT2C, KMT2E, KMT5A, KPNA2, KPNB1, KRI1, KRR1, KTI12, LAMB1, LAMC1, LAMTOR5, LARP7, LCT, LDB1, LDLR, LEMD3, LEO1, LGR6, LHCGR, LIG1, LIG3, LIMK1, LIPA, LIPF, LIPT1, LLGL1, LMLN, LMNB1, LOX, LPL, LRP2, LSG1, LSM1, LSM2, LSM3, LSM4, LSM5, LSM6, LSM7, LSM8, LYPLA2, LYZ, MAGOH, MAK16, MAP9, MAPK8, MAPKAPK2, MARK1, MAU2, MAX, MBD2, MBNL1, MBOAT7, MBTPS1, MBTPS2, MCAT, MCM10, MCM2, MCM3, MCM6, MCOLN2, MDH1, MDH2, MECOM, MED1, MED11, MED12, MED13, MED15, MED16, MED17, MED18, MED20, MED23, MED24, MED25, MED26, MED27, MED28, MED29, MED4, MED6, MED7, MED8, MEP1B, METTL16, METTL3, MFAP1, MGAT1, MGAT2, MGAT3, MIB1, MINK1, MIOX, MLH1, MLST8, MLX, MMEL1, MMP14, MMP17, MNAT1, MOGS, MPDU1, MPHOSPH10, MPV17, MPV17L, MRE11, MRGBP, MRPL58, MSH2, MSH6, MSL1, MSL2, MT-CO1, MT-CO2, MT-CO3, MT-ND1, MT-ND2, MT-ND5, MTHFD1, MTHFD2, MTOR, MUS81, MUSK, MUTYH, MYB, MYD88, MYL1, MYLK, MYO10, MYO5A, MYO6, NAE1, NAF1, NAGA, NAGLU, NANP, NCAM1, NCAPD3, NCK1, NDST2, NDUFA1, NDUFA10, NDUFA11, NDUFA12, NDUFA13, NDUFA2, NDUFA5, NDUFA6, NDUFA7, NDUFA8, NDUFA9, NDUFAB1, NDUFB1, NDUFB10, NDUFB11, NDUFB2, NDUFB3, NDUFB5, NDUFB6, NDUFB7, NDUFB8, NDUFB9, NDUFC2, NDUFS1, NDUFS2, NDUFS3, NDUFS4, NDUFS5, NDUFS6, NDUFS7, NDUFS8, NDUFV1, NDUFV2, NEDD1, NEDD8, NEUROG2, NF1, NFX1, NFYC, NID1, NIM1K, NIP7, NIT2, NKX2-2, NMD3, NMNAT1, NOB1, NOP2, NOP56, NOP58, NOP9, NOS1, NOS3, NOSIP, NPC1, NPC2, NPEPL1, NPEPPS, NRBP1, NRDC, NRF1, NSA2, NSF, NSRP1, NSUN2, NTAN1, NUDT19, NUDT9, NUMBL, NUP107, NUP133, NUP155, NUP160, NUP188, NUP205, NUP37, NUP43, NUP54, NUP58, NUP62, NUP85, NUP88, NUP93, OAZ1, OGG1, OGT, OPN1SW, ORAI1, ORC1, ORC2, ORC3, ORC4, ORC5, OTUB1, OXCT1, PAF1, PAICS, PAIP1, PAK1, PAM, PAN2, PAN3, PAPSS1, PARD3, PARG, PARK7, PAX2, PAX5, PAX6, PAXBP1, PBK, PBX1, PCF11, PCGF3, PCNA, PCSK2, PCSK5, PCYT1A, PCYT2, PDE6D, PDIA5, PDPK1, PDSS1, PDSS2, PEPD, PEX1, PEX10, PEX11B, PEX13, PEX16, PEX19, PEX3, PFDN1, PFDN2, PFDN4, PGAM5, PGAP1, PHAX, PHF5A, PHKG1, PHLPP1, PHOSPHO2, PIAS1, PIF1, PIGB, PIGF, PIGG, PIGK, PIGL, PIGM, PIGN, PIGO, PIGT, PIGU, PIGV, PIGX, PIN1, PIN4, PITX2, PKN1, PLA2G15, PLAT, PLCG1, PLK1, PLK4, PMS2, PMVK, PNKP, PNN, POFUT3, POLA1, POLA2, POLD1, POLD2, POLD3, POLE, POLE2, POLE3, POLE4, POLG, POLH, POLI, POLQ, POLR1F, POP1, POP5, PPIA, PPIE, PPIF, PPIL1, PPIL3, PPIL4, PPME1, PPP2R3A, PPP4C, PPP4R2, PPP6C, PPWD1, PRCC, PRCP, PRDX5, PRDX6, PRKCSH, PRKD1, PRMT3, PRMT7, PRMT8, PRP4K, PRPF31, PRPF38A, PRPF38B, PRSS16, PSD, PSENEN, PSMA1, PSMA2, PSMA3, PSMA4, PSMA5, PSMA6, PSMA7, PSMB1, PSMB2, PSMB3, PSMB4, PSMB5, PSMB6, PSMB7, PSMD5, PSMD9, PSME3, PSMF1, PSTK, PTAR1, PTCH1, PTDSS1, PTEN, PTGES2, PTGES3, PTH2, PTPN11, PTPRN, PUF60, PUM3, PUS10, PWP1, PXN, QDPR, QKI, QTRT2, RAB10, RAB11A, RAB14, RAB18, RAB1A, RAB21, RAB23, RAB2A, RAB30, RAB32, RAB37, RAB4B, RAB5C, RAB6A, RAB6B, RAB7A, RABGGTA, RABGGTB, RABL3, RAC1, RAC2, RACK1, RAD50, RAD51, RAD54L2, RAD9A, RAE1, RALA, RALBP1, RAN, RANBP3, RANGAP1, RAP1A, RASA3, RASL10B, RBBP6, RBL1, RBM15, RBM26, RBM4, RBM7, RBSN, RCC1, RCL1, RDH11, RDH12, RDH13, RDH14, RECQL4, RECQL5, REM1, RET, REV1, RFC1, RFT1, RFWD3, RHEB, RHOA, RIBC2, RICTOR, RIOK1, RIOK2, RNASEH2A, RNASEH2B, RNASEH2C, RNF11, RNF111, RNF121, RNF144A, RNF146, RNF20, RNF26, RNF31, RNF5, RNMT, RNPS1, ROBO2, ROS1, RPA3, RPF2, RPH3AL, RPP25, RRM1, RRM2, RRP12, RRP36, RRP8, RRP9, RRS1, RSF1, RTEL1, RTF1, RTTN, RYK, RYR2, SAP18, SARDH, SBK1, SCMH1, SCPEP1, SCRIB, SCRT1, SDC2, SDCCAG8, SDR16C5, SEC24B, SEC61A1, SEC63, SELENOI, SEMA3B, SENP1, SENP7, SEPSECS, SERBP1, SERGEF, SETMAR, SF1, SF3B6, SFI1, SGCB, SGF29, SGSH, SHANK2, SHPRH, SHQ1, SIAH1, SIM2, SIN3A, SIX1, SLC16A10, SLC17A5, SLC17A9, SLC1A2, SLC25A26, SLC25A42, SLC25A46, SLC26A11, SLC35A2, SLC35B1, SLC35E1, SLC35F5, SLC35H1, SLC38A10, SLC52A3, SLC6A1, SLC6A3, SLC6A4, SLC7A14, SLC7A4, SLC7A6, SLIT2, SLK, SLU7, SMAD4, SMARCAD1, SMARCE1, SMC1A, SMC2, SMC4, SMG1, SMO, SMPD2, SMPD4, SMS, SMU1, SMUG1, SNAP23, SNAP29, SNAPC3, SNIP1, SNRPA1, SNRPB2, SNRPC, SOD1, SOD2, SP9, SPAST, SPCS1, SPDEF, SPG21, SPG7, SPO11, SPOP, SPPL3, SPR, SPTA1, SPTB, SRCAP, SREK1, SRP14, SRP19, SRP68, SRP72, SRP9, SRPRA, SRSF2, SRSF7, SRXN1, SSR1, SSR2, SSR3, SSR4, SSRP1, SSU72, ST13, STAM, STAT5B, STIP1, STK16, STK36, STMN1, STX16, STX17, STX18, STX1A, STX5, STX6, STX7, STX8, STXBP5, SUFU, SUGP1, SUPT7L, SURF1, SUZ12, SV2A, SVIL, SVIP, SYF2, SYMPK, SYT1, TADA2B, TAF1, TAF10, TAF11, TAF12, TAF2, TAF3, TAF4, TAF5, TAF6, TAF7, TAF8, TASP1, TAT, TBK1, TBX1, TBX2, TBX20, TDP1, TEC, TFCP2, TFIP11, TGS1, TH, THBS1, THOC1, THOC2, THOC3, THOC5, THOC6, THOC7, TIMELESS, TIPIN, TLR3, TMA16, TMOD1, TMPRSS11D, TMPRSS15, TMPRSS3, TMPRSS5, TMPRSS6, TMPRSS9, TMX3, TNKS, TNNT3, TOB1, TOLLIP, TOMM40, TONSL, TOP1, TOP2A, TOP3A, TOPBP1, TOPORS, TPM1, TPP2, TPR, TRAF4, TRAF6, TRAM1, TRIM71, TRIO, TRMT2A, TRRAP, TSC1, TSC2, TSEN2, TSEN34, TSEN54, TSPO, TSR1, TSR2, TSR3, TTBK2, TTF2, TTLL1, TTLL12, TTLL4, TTN, TUBB, TUBG1, TWIST1, TYR, U2AF1, U2AF2, U2SURP, UAP1, UBB, UBE2O, UBE2Q1, UBE2V1, UBE3B, UBE3C, UBE4A, UBR2, UBR3, UBR7, UFC1, UFD1, UFM1, UGCG, UMPS, URB1, URM1, USE1, USP1, USP30, USP31, USP34, USP47, UTP11, UTP15, UTP18, UTP20, UTP23, UXS1, VAMP2, VAMP7, VAPA, VAV1, VCL, VDAC2, VHL, VPS28, VPS45, VPS4A, VTI1B, VWF, WAS, WBP1, WDR83, WDTC1, WEE1, WFS1, WIF1, WNT1, WNT6, XBP1, XDH, XPA, XPC, XPO5, XRCC1, XYLT2, YAF2, YJU2B, YKT6, YWHAE, ZBTB47, ZBTB7A, ZC3H18, ZFHX4, ZFR, ZMPSTE24, ZW10, ZWILCH

Column: 12864_2014_1200_MOESM3_ESM.xlsx-CA_annotation-KO_Name
Genes (1400): A4GALT, AAAS, AASS, ABAT, ABCA3, ABCB10, ABCB4, ABCB6, ABCB7, ABCB8, ABCC1, ABCC2, ABCC4, ABCE1, ABCF1, ABCF2, ABCF3, ABCG1, ABCG4, ABHD11, ABHD12, ABHD2, ABHD4, ABL1, ABLIM1, ABTB2, ACAA2, ACACA, ACADSB, ACADVL, ACHE, ACLY, ACP1, ACTL6B, ACY1, ADAM10, ADAM33, ADCY2, ADCY3, ADCY5, ADCY8, ADCY9, ADHFE1, AFF2, AGFG1, AGL, AGXT, AGXT2, AIMP2, AKAP1, AKAP10, AKAP13, AKR1E2, AKT1, ALDH7A1, ALG1, ALG10, ALG11, ALG12, ALG13, ALG14, ALG2, ALG3, ALG5, ALG6, ALG8, ALG9, ALK, ALKBH1, ALKBH4, ALKBH6, ALKBH7, ALKBH8, ALS2, AMPH, ANAPC11, ANAPC5, ANGPT4, ANPEP, ANXA5, AP1B1, AP1G1, AP2M1, AP2S1, AP3D1, APC, APC2, APEX1, APEX2, APTX, AQR, ARF4, ARF6, ARFGAP1, ARFRP1, ARID2, ARIH1, ARIH2, ARL1, ARL3, ARL5A, ARL8B, ARNT, ARPC2, ARPC4, ARPC5, ARRB1, ARRB2, ARSB, ARX, ASAH2, ASB17, ASH1L, ASPG, ATF6, ATG12, ATG3, ATG5, ATG7, ATOH8, ATP13A1, ATP1B1, ATP2A1, ATP2A2, ATP6AP1, ATR, ATRX, ATXN7L3, AUH, AXIN1, B3GALT1, B3GALT6, B3GAT3, B3GLCT, B4GALT1, B4GALT7, BAG4, BCAS2, BCR, BET1, BIRC5, BMP7, BMPR2, BMS1, BNIP1, BNIP3, BRAP, BRD2, BRD8, BRPF1, BTBD7, BTBD9, BTD, BUB1, BUB3, C1GALT1, C1QBP, CAD, CALCR, CALCRL, CALR, CAMK1, CAMK2B, CAMKK2, CANT1, CANX, CAPN15, CASK, CASP7, CBL, CBLL1, CCDC12, CCNA2, CCNB1, CCNH, CCNT1, CCS, CCT2, CCT4, CCT5, CCT6A, CCT7, CCT8, CD109, CD59, CDC20, CDC37, CDC45, CDC6, CDC7, CDC73, CDH1, CDIPT, CDK10, CDK13, CDK2, CDK4, CDK5, CDK5R1, CDK7, CDK9, CDKAL1, CDKN2A, CDO1, CDT1, CELSR1, CENPE, CEP104, CEP164, CES1, CETN1, CFL1, CHAF1A, CHAF1B, CHD1, CHD7, CHEK1, CHEK2, CHERP, CHMP2A, CHRD, CHRM3, CHRNA7, CHSY1, CIT, CKS1B, CLASRP, CLCN2, CLCN3, CLCN7, CLK1, CLNS1A, CLTC, CNBP, CNDP2, CNGA3, CNOT10, COASY, COPA, COQ2, COQ3, COQ5, COQ6, COQ7, CORIN, COX10, COX11, COX15, COX5B, COX6A1, COX6B1, COX6C, COX7A1, COX7C, COX8A, COXFA4, CPA1, CPA2, CPA4, CPAP, CPD, CPM, CPT2, CPVL, CRBN, CREB3, CRHR2, CROCC, CROT, CRYAB, CRYL1, CSAD, CSK, CSNK1E, CSTF1, CTNNB1, CTNNBL1, CTNS, CTR9, CTRB1, CTRC, CTSB, CTSD, CTSF, CTSK, CTSL, CUBN, CUL2, CUL3, CUL5, CWC15, CWC27, CYB561, CYCS, CYP3A4, CYP8B1, DAG1, DAXX, DBH, DCAF10, DCAF11, DCAF12, DCAF13, DCAF15, DCAF8, DCLK1, DCP1B, DCP2, DCTN1, DCTN2, DCTN3, DCTN5, DCTN6, DDA1, DDB1, DDC, DDI1, DDO, DDX1, DDX17, DEGS1, DERL1, DET1, DGAT1, DHDH, DHODH, DHRS4, DHX16, DHX35, DHX9, DIAPH1, DLG1, DNA2, DNAJA1, DNAJA2, DNAJA3, DNAJB11, DNAJB12, DNAJB4, DNAJB5, DNAJC11, DNAJC13, DNAJC14, DNAJC16, DNAJC17, DNAJC19, DNAJC2, DNAJC3, DNAJC5, DNAJC7, DNAJC8, DNAJC9, DNASE2, DNM1, DNMBP, DPAGT1, DPM1, DPM3, DPP4, DPP9, DPY30, DRD3, DUS1L, DUS2, DUS3L, DUS4L, DVL1, ECH1, ECHS1, ECI1, ECI2, ECPAS, EDC3, EDC4, EDEM2, EDEM3, EDF1, EED, EEF1A1, EEF1B2, EEF1D, EEF1G, EEF2, EFTUD2, EGR3, EHD3, EI24, EIF1AD, EIF2A, EIF2AK3, EIF2AK4, EIF2B1, EIF2B2, EIF2B3, EIF2B4, EIF2B5, EIF2D, EIF2S1, EIF2S2, EIF2S3, EIF3A, EIF3B, EIF3C, EIF3D, EIF3F, EIF3G, EIF3H, EIF3I, EIF3K, EIF3L, EIF3M, EIF4B, EIF4E, EIF4G1, EIF5, EIF5A, EIF5B, EIF6, ELL, ELOB, ELOC, ELOVL1, ELOVL7, ELP2, ELP4, ENDOG, ENPEP, EP400, EPRS1, ERN1, ERO1A, ERP29, ESS2, ETV1, EXT1, EXT2, EXTL3, EYA1, F11, FABP7, FAHD1, FANCD2, FANCI, FANCM, FASN, FBXL15, FBXL16, FBXL4, FBXL6, FBXL7, FBXO11, FBXO28, FBXO33, FBXO39, FBXO42, FBXO45, FBXO9, FBXW5, FEM1B, FGFR2, FGFR3, FHL2, FKBP14, FKBP1A, FKBP6, FKBP8, FLAD1, FLI1, FLNA, FMN2, FNTA, FNTB, FOXO1, FRA10AC1, FRG1, FRS2, FST, FTH1, FUBP1, FUCA1, FUT8, GABPA, GABPB1, GADD45A, GAK, GANAB, GART, GCLC, GCLM, GFI1, GGCT, GGCX, GGH, GGPS1, GINS3, GIT1, GLA, GLI1, GLIS2, GLRA3, GLYCTK, GMNN, GNA12, GNAQ, GNAS, GNB1, GNB5, GNG13, GNMT, GNPAT, GNRHR, GNS, GOT1, GOT2, GPAA1, GPATCH1, GPC6, GPD1, GPHN, GPKOW, GPLD1, GPS2, GPSM2, GRB2, GRHPR, GRIA2, GRIK2, GRIN1, GRIN2B, GSK3B, GSN, GTF3C1, GTPBP4, GYS1, H2BC21, HACL1, HADHA, HADHB, HASPIN, HAUS6, HBS1L, HCN2, HDAC11, HDAC3, HDAC8, HECTD1, HECW2, HERC2, HERC4, HGSNAT, HHEX, HIBCH, HIF1A, HIP1, HLCS, HLF, HM13, HMGB1, HMGXB4, HNRNPA2B1, HNRNPK, HOMER1, HOOK3, HOXA7, HPN, HS2ST1, HS3ST5, HS6ST1, HSD17B10, HSD17B4, HSD17B8, HSPB1, HSPG2, HTATSF1, HTR2A, HTR7, HTT, HUS1, HYOU1, ID1, IDS, IGF2R, ILF2, ILK, IMP3, IMP4, ING3, ING5, INO80D, INPP1, INPP4A, INSR, INTS1, INTS10, INTS12, INTS2, INTS3, INTS4, INTS5, INTS7, INTS8, INTS9, IPPK, IRS1, ISY1, ITGB1, ITPA, ITPR1, JAK2, JMJD6, JUN, KCNA1, KCNB2, KCNH4, KCNJ12, KCNJ14, KCNK1, KCNMA1, KCNT1, KHK, KIFC1, KIN, KLC1, KLF5, KLHL10, KLHL17, KLHL18, KLK13, KLKB1, KMT2A, KMT2C, KMT2E, KMT5A, KPNA2, KPNB1, KRI1, KRR1, KTI12, LAMB1, LAMC1, LAMTOR5, LAP3, LARP7, LCT, LDB1, LDLR, LEMD3, LEO1, LHCGR, LIG1, LIG3, LIMK1, LIPA, LIPF, LIPT1, LLGL1, LMLN, LMNB1, LOX, LRP2, LSG1, LSM1, LSM2, LSM3, LSM4, LSM5, LSM6, LSM7, LSM8, LYPLA2, LYZ, MAGOH, MAK16, MAP9, MAPK8, MAPKAPK2, MARK1, MAU2, MAX, MBD2, MBNL1, MBOAT7, MBTPS1, MBTPS2, MCAT, MCM10, MCM2, MCM3, MCM6, MCOLN2, MDH1, MDH2, MECOM, MED1, MED11, MED12, MED13, MED15, MED16, MED17, MED18, MED20, MED23, MED24, MED25, MED26, MED27, MED28, MED29, MED4, MED6, MED7, MED8, MEP1B, METTL3, MFAP1, MGAT1, MGAT2, MGAT3, MIB1, MINK1, MIOX, MLH1, MLST8, MLX, MMEL1, MMP14, MMP17, MNAT1, MOGS, MPDU1, MPHOSPH10, MPV17, MPV17L, MRE11, MRGBP, MRPL58, MSH2, MSH6, MSL1, MSL2, MT-CO1, MT-CO2, MT-CO3, MT-ND1, MT-ND2, MT-ND5, MTHFD1, MTHFD2, MTOR, MUS81, MUTYH, MYB, MYD88, MYL1, MYLK, MYO10, MYO5A, MYO6, NAE1, NAF1, NAGA, NAGLU, NANP, NCAM1, NCAPD3, NCK1, NDST2, NDUFA1, NDUFA10, NDUFA11, NDUFA12, NDUFA13, NDUFA2, NDUFA5, NDUFA6, NDUFA7, NDUFA8, NDUFA9, NDUFAB1, NDUFB1, NDUFB10, NDUFB11, NDUFB2, NDUFB3, NDUFB5, NDUFB6, NDUFB7, NDUFB8, NDUFB9, NDUFC2, NDUFS1, NDUFS2, NDUFS3, NDUFS4, NDUFS5, NDUFS6, NDUFS7, NDUFS8, NDUFV1, NDUFV2, NEDD1, NEDD8, NF1, NFX1, NFYC, NID1, NIM1K, NIP7, NIT2, NKX2-2, NMD3, NMNAT1, NOB1, NOP2, NOP56, NOP58, NOP9, NOS1, NOS3, NOSIP, NPC1, NPC2, NPEPL1, NPEPPS, NRBP1, NRDC, NRF1, NSA2, NSF, NSRP1, NSUN2, NTAN1, NUDT19, NUDT9, NUMBL, NUP107, NUP133, NUP155, NUP160, NUP188, NUP205, NUP37, NUP43, NUP54, NUP58, NUP62, NUP85, NUP88, NUP93, OAZ1, OGG1, OGT, OPN1SW, ORAI1, ORC1, ORC2, ORC3, ORC5, OTUB1, OXCT1, PAF1, PAICS, PAIP1, PAK1, PAN2, PAN3, PAPSS1, PARD3, PARG, PARK7, PAX2, PAX6, PAXBP1, PBK, PBX1, PCF11, PCGF3, PCNA, PCSK2, PCSK5, PCYT1A, PCYT2, PDE6D, PDIA5, PDPK1, PDSS1, PDSS2, PEPD, PER1, PEX1, PEX10, PEX11B, PEX13, PEX16, PEX19, PEX3, PFDN1, PFDN2, PFDN4, PGAM5, PGAP1, PHAX, PHF5A, PHKG1, PHOSPHO2, PIAS1, PIF1, PIGB, PIGF, PIGG, PIGK, PIGL, PIGM, PIGN, PIGO, PIGT, PIGU, PIGV, PIGX, PIN1, PIN4, PITX2, PKLR, PKN1, PLA2G15, PLCG1, PLK1, PLK4, PMS2, PMVK, PNKP, PNN, POFUT3, POLA1, POLA2, POLD1, POLD2, POLD3, POLE, POLE2, POLE3, POLE4, POLG, POLH, POLI, POLR1F, POP1, POP5, PPIA, PPIE, PPIF, PPIL1, PPIL3, PPIL4, PPME1, PPP2R3A, PPP4C, PPP4R2, PPP6C, PPWD1, PRCC, PRCP, PRDX5, PRDX6, PRKCSH, PRKD1, PRMT3, PRMT7, PRMT8, PRP4K, PRPF31, PRPF38A, PRPF38B, PRSS16, PRSS22, PRSS8, PSD, PSENEN, PSMA1, PSMA2, PSMA3, PSMA4, PSMA5, PSMA6, PSMA7, PSMB1, PSMB2, PSMB3, PSMB4, PSMB5, PSMB6, PSMB7, PSMD5, PSMD9, PSME3, PSMF1, PSTK, PTAR1, PTCH1, PTDSS1, PTEN, PTGES2, PTGES3, PTH2, PTPN11, PTPRN, PUF60, PUM3, PUS10, PWP1, PXN, QDPR, QKI, QTRT2, RAB10, RAB11A, RAB14, RAB18, RAB1A, RAB21, RAB23, RAB2A, RAB30, RAB32, RAB37, RAB4B, RAB5C, RAB6A, RAB6B, RAB7A, RABGGTA, RABGGTB, RABL3, RAC1, RAC2, RACK1, RAD50, RAD51, RAD54L2, RAD9A, RAE1, RALA, RALBP1, RAN, RANBP3, RANGAP1, RAP1A, RASA3, RASL10B, RBBP6, RBL1, RBM15, RBM26, RBM4, RBM7, RBSN, RCC1, RCL1, RDH11, RDH12, RDH13, RDH14, RECQL4, RECQL5, REM1, RET, REV1, RFC1, RFT1, RFWD3, RHEB, RHOA, RIBC2, RICTOR, RIOK1, RIOK2, RNASEH2A, RNASEH2B, RNASEH2C, RNF11, RNF111, RNF121, RNF144A, RNF146, RNF20, RNF26, RNF31, RNF5, RNMT, RNPS1, ROBO2, ROS1, RPA3, RPF2, RPH3AL, RPP25, RRM1, RRM2, RRP12, RRP36, RRP8, RRP9, RRS1, RSF1, RTEL1, RTF1, RYK, RYR2, SAP18, SARDH, SBK1, SCMH1, SCPEP1, SCRIB, SCRT1, SDC2, SDCCAG8, SDR16C5, SEC24B, SEC61A1, SEC63, SELENOI, SEMA3B, SENP1, SENP7, SEPSECS, SERBP1, SERGEF, SETMAR, SF1, SF3B6, SFI1, SGCB, SGF29, SGSH, SHANK2, SHPRH, SHQ1, SIAH1, SIM2, SIN3A, SIX1, SLC16A10, SLC17A5, SLC17A9, SLC1A2, SLC25A26, SLC25A42, SLC25A46, SLC26A11, SLC35A2, SLC35B1, SLC35E1, SLC35F5, SLC35H1, SLC38A10, SLC52A3, SLC6A1, SLC6A3, SLC6A4, SLC7A14, SLC7A4, SLC7A6, SLIT2, SLK, SLU7, SMAD4, SMARCAD1, SMARCE1, SMC1A, SMC2, SMC4, SMG1, SMO, SMPD2, SMPD4, SMS, SMU1, SMUG1, SNAP23, SNAP29, SNAPC3, SNIP1, SNRPA1, SNRPB2, SNRPC, SOD1, SOD2, SOX17, SP9, SPAST, SPCS1, SPDEF, SPG21, SPG7, SPO11, SPOP, SPPL3, SPR, SPTA1, SPTB, SRCAP, SREK1, SRP14, SRP19, SRP68, SRP72, SRP9, SRPRA, SRSF2, SRSF7, SRXN1, SSR1, SSR2, SSR3, SSR4, SSRP1, SSU72, ST13, STAM, STAT5B, STIP1, STK16, STK36, STMN1, STX16, STX17, STX18, STX1A, STX5, STX6, STX7, STX8, STXBP5, SUFU, SUGP1, SUPT7L, SURF1, SUZ12, SV2A, SVIL, SVIP, SYF2, SYMPK, SYT1, TADA2B, TAF1, TAF10, TAF11, TAF12, TAF2, TAF3, TAF4, TAF5, TAF6, TAF7, TAF8, TASP1, TAT, TBK1, TBX1, TBX2, TBX20, TDP1, TEC, TFCP2, TFIP11, TGS1, TH, THBS1, THOC1, THOC2, THOC3, THOC5, THOC6, THOC7, TIMELESS, TIPIN, TMA16, TMOD1, TMPRSS11D, TMPRSS11E, TMPRSS15, TMPRSS3, TMPRSS5, TMPRSS6, TMX3, TNKS, TNNT3, TOB1, TOLLIP, TOMM40, TONSL, TOP1, TOP2A, TOP3A, TOPBP1, TOPORS, TPM1, TPP2, TPR, TRAF4, TRAF6, TRAM1, TRHR, TRIM45, TRIM71, TRIO, TRMT2A, TRRAP, TSC1, TSC2, TSEN2, TSEN34, TSEN54, TSPO, TSR1, TSR2, TSR3, TTBK2, TTF2, TTLL12, TTLL4, TTN, TUBB, TUBG1, TWIST1, TYR, U2AF1, U2AF2, U2SURP, UAP1, UBB, UBE2O, UBE2Q1, UBE2V1, UBE3B, UBE3C, UBE4A, UBR2, UBR3, UBR7, UFC1, UFD1, UFM1, UGCG, UMPS, URB1, URM1, USE1, USP1, USP30, USP31, USP34, USP47, UTP11, UTP15, UTP18, UTP20, UTP23, UXS1, VAMP2, VAMP7, VAPA, VAV1, VCL, VDAC2, VHL, VPS28, VPS45, VPS4A, VTI1B, VWF, WAS, WBP1, WDR83, WDTC1, WEE1, WFS1, WIF1, WNT1, WNT6, XBP1, XDH, XPA, XPC, XPO5, XRCC1, XYLT2, YAF2, YJU2B, YKT6, YWHAE, ZBTB47, ZC3H18, ZFHX4, ZFR, ZMPSTE24, ZW10
